Paper: PMC11366525
Gene lists read by software from the paper's tables and supplementary files (Rummagene). Names were converted to human gene symbols, whatever the organism studied; row order is not kept.

Column: ab-23-0357.nxml-Table_3-Target_gene
Genes (6): TJP1, SLC5A1, ATXN1L, SLC27A4, SLC2A2, SLC1A1
